Paper: PMC7856856
Gene lists read by software from the paper's tables and supplementary files (Rummagene). Names were converted to human gene symbols, whatever the organism studied; row order is not kept.

Column: mmc8.xlsx-Sheet1-Unnamed_1
Caption: Supplemental Table 1
Genes (154): TGFB2, ITGAX, PSMB10, VSIR, NKG7, IL25, RORC, IFNB1, PDCD1LG2, TMX2, CD244, TBX21, BAK1, CD70, IL10RA, CD27, EOMES, CIITA, CCR2, IL2RG, VTCN1, GAPDH, IL13, GZMB, IL17A, MS4A1, IL17F, CXCL11, HIF1A, PTGER4, CD274, CXCL10, IKZF4, VEGFA, IDO2, GPC3, IDO1, TIGIT, SLAMF6, NOS2, B3GAT1, BIK, HAVCR2, CD28, SLAMF7, IFNA1, CCR4, CD40, ADORA2A, TGFBR2, NCR1, CD19, ARG1, CD226, CSF1R, CD40LG, HNF1A, IFNG, TIA1, GZMA, CXCL13, TNF, LAG3, TNFRSF9, ITGAL, TNFSF4, TNFSF9, ATRAID, TNFRSF18, CD2, CD44, PDGFRA, IL10, BCL2L1, CD80, COX20, STAT1, XBP1, TNFSF14, CXCR6, CD276, CD4, TNFRSF4, BTLA, IRF4, CXCR4, IL18, CMKLR1, TTF1, CCR5, TOX, HPRT1, B2M, CD38, CD3D, BAX, CD163, IL23R, CCL5, GUSB, ICOSLG, PROM1, CD14, IKZF2, NCAM1, CD86, CSF1, IL22, AFP, TNFRSF14, IL21, IL6, HLA-E, BID, KRT7, CD8A, ITGAM, BCL2L11, PECAM1, NT5E, SNAI1, STING1, CD34, AIF1, TGFB1, TAGAP, CTLA4, LGALS9, IL12A, CD3E, EPCAM, PTPRC, MMP9, FOXP3, CXCL9, GATA3, IL23A, CD101, IL5, SLC4A3, CD79A, NLRP3, SDC1, EBI3, BAD, PRF1, CD68, GZMK, TGFB3, CD33, ENTPD1, IL1B, PDCD1, ERG
